Gene lists read by software from the paper's tables and supplementary files (Rummagene). Names were converted to human gene symbols, whatever the organism studied; row order is not kept.

Genes (19): COL1A1, SCX, SOX9, THBS4, DCN, TNMD, NT5E, RUNX2, LEP, POU5F1, TNC, OMD, FABP4, ACAN, NANOG, MKX, THY1, COL2A1, GAPDH
Column: jor0033-0849.nxml--Gene
Caption: detachment and by repeated pipetting to disrupt cell pellets. TSPCs were analyzed at passage **1**  Primer SequencesCD90CD73TNCSCXMKXEGR‐1DCNOCT4NANOGTNMDTHBS4FABP4PPARγLEPRUNX2OMDALPCOL1A1SOX9COL2A1ACANGAPDH

Paper: PMC4657492
